Source: Rummagene, which extracts columns of genes from supplementary tables. Genes are given as human symbols even where the study used another organism, and not in the table's order.

Genes (5): CCL4, TNF, CXCL8, IL6, IL10
Column: 2045-7022-4-21-S1.docx-0-Unnamed_1; 2045-7022-4-21-S2.docx-0-Unnamed_1
Caption: chemokines CCL4 and CXCL8 were lower after stimulation with the TLR2 ligand LTA at **1**  Additional file 1: Table S1TLR-ligand induced cytokine and chemokine (pg/ml) responses and TLR2 and −9 mRNA expression (TLR/18S ratio) in probiotic and placebo treated infants. Median, 1st and 4th quartile values are indicated  Click here for file

Paper: PMC4083862
